Paper: PMC9118737
Source: Rummagene, which extracts columns of genes from supplementary tables. Genes are given as human symbols even where the study used another organism, and not in the table's order.

Column: 12885_2022_9596_MOESM1_ESM.docx-3-Gene
Caption: gene ontology (GO) analysis to disclose functional enrichment of genes related to DAB2IP or HSP90AA**1**  Additional file 1
Genes (7): DAB2IP GAPDH HSP90AA1 RPL8 RPN1 SRP9 SSR1
